Paper: PMC11589125
Gene lists read by software from the paper's tables and supplementary files (Rummagene). Names were converted to human gene symbols, whatever the organism studied; row order is not kept.

Column: 41598_2024_Article_80366.nxml-Table_2-Number
Genes (7): CD82 CRYBG1 DENND2B KLF6 MMP11 SDCBP ST7
